Paper: PMC5899355
Gene lists read by software from the paper's tables and supplementary files (Rummagene). Names were converted to human gene symbols, whatever the organism studied; row order is not kept.

Column: 12920_2018_Article_357.nxml--Expression
Caption: Out of these miRNAs, 25 were previously known to be associated with PD (Table **7**)  miRNAs that are previously known to be associated with PD associated with non-PD-specific genes identified in our studyNCOA3IRS2TMX4ABHD5, NCOA3MAP2K7ATMBCL2FAM102ALRRFIP1FAM120AABCA1, FAM102A, FAM120AAKAP13, ATM, BCL2AKAP13ABCA1, ABHD5
Genes (15): PPFIA2, SNAP23, NIN, GART, MUC4, DMAC2L, SNTB2, TBX1, NRF1, SNCA, DCLK1, PRELP, CADPS, RNF130, RGS12

Column: 12920_2018_Article_357.nxml--mRNA_targets_associated_with_the_miRNAs
Genes (10): AKAP13, EEIG1, LRRFIP1, FAM120A, IRS2, NCOA3, MAP2K7, ATM, BCL2, TMX4

Column: 12920_2018_357_MOESM1_ESM.xls-Supplementary_3-Supplementary_Table_3_The_PPI_information_for_common_DEGs_in_blood_obtained_from_STRING_online_software
Caption: response to gamma radiation and B cell lineage commitment, among other processes (Additional file **1**)  Table S1. GO biological processes analysis of diferentially expressed genes in blood of Parkinson’s Disease. Table S2. GO biological processes analysis of diferentially expressed genes in substantia nigra of Parkinson’s Disease. Table S3. The PPI information for common DEGs in blood obtained from STRING online software. Table S4. The PPI information for common DEGs in substantia nigra obtained from STRING online software. Table S5. The mTF-miRNA-gene-gTF regulatory network of common PD-specific genes identified in blood datasets. Table S6. The mTF-miRNA-gene-gTF regulatory network of common PD-specific genes identified in brain substantia nigra. Table S7. The mTF-miRNA-gene-gTF regulatory network of common genes identified in blood datasets(other than PD-specific genes). Table S8. The mTF-miRNA-gene-gTF regulatory network of common genes identified in substantia nigra datasets(other than PD-specific genes). (XLS 1121 kb)
Genes (26): ATM, CDKL5, SRPK2, PML, AKAP13, NCOA3, CSF2RA, IRS2, HLA-C, MAP2K6, ABCA1, ABHD5, CEBPD, THOC2, MGAM, CTBP2, MAP2K7, BAZ1A, HSPA6, BCL2, LILRB1, LRRN3, LRRFIP1, NCAM1, YME1L1, ARG1

Column: 12920_2018_357_MOESM1_ESM.xls-Supplementary_3-Unnamed_1
Genes (22): PML, THOC2, BCL2, LRRN3, ARG1, CTBP2, NCAM1, TCF3, ATM, BAZ1A, AKAP13, CSF2RA, HSPA6, MGAM, SUPT20H, ABCA1, BMX, MAP2K7, NCOA3, LILRB1, IRS2, YME1L1

Column: 12920_2018_357_MOESM1_ESM.xls-Supplementary_Table_4-Supplementary_Table_4_The_PPI_information_for_common_DEGs_in_substantia_nigra_obtained_from_STRING_online_software
Genes (6): SNCA, CADPS, PPFIA2, GART, MUC4, NIN

Column: 12920_2018_357_MOESM1_ESM.xls-Supplementary_Table_4-Unnamed_1
Genes (9): GART, SNCA, ACSL6, NRF1, DCLK1, SNTB2, SNAP23, PRELP, CARHSP1

Column: 12920_2018_357_MOESM1_ESM.xls-Supplementary_Table_5-Unnamed_2
Genes (151): TAL1, SMAD4, SOX10, GABPA, IK, KLF2, ELF1, MYB, ZEB2, SP3, POU4F3, IRF7, TLX1, NOBOX, SPIB, DDX5, NFATC4, ZNF333, BDP1, POU3F3, GATA3, ZBTB14, TBX20, SOX17, MEIS2, HOXA13, SMAD3, TEAD2, RREB1, POLR3A, NFATC1, TBX2, ELK1, BRCA1, NHLH2, NEUROD1, SATB1, RARA, PTEN, NR1H4, IL6, TCF7L2, ZBTB7B, MAFK, MAFB, CCND1, CBFB, NR4A1, MZF1, CDX1, TNF, SALL2, BARX1, PRRX1, TCF12, CRX, SRY, NKX2-5, NFIB, ING4, HNF1A, ZNF354C, NFIX, MAFA, TWIST1, RELA, HINFP, SMAD2, MYC, MGA, IRF8, ETV4, ETV5, AKT1, HOXA5, E2F3, MEF2D, MAPK14, BCL6, BMP6, TP63, HSF4, NKX2-2, TAF1, NR4A2, E2F4, MEIS1, ZNF239, GATA5, KLF8, SPI1, FOXC1, KLF4, TBX4, USP7, LHX2, EGR2, TCF3, TBX1, E2F1, MYF6, LHX3, CTCF, KLF6, TLX3, PDX1, E2F6, ZBTB44, ZNF69, DLX5, HOXA7, SOX4, TP53, GLIS3, REST, GATA4, EGR1, REL, ONECUT2, PITX2, SOX18, ZEB1, FOXO1, USF2, OTX2, ESRRG, GCM1, ISL2, NFATC3, MEF2C, ETS2, EGFR, EOMES, ISL1, STAT3, EGR3, PLAG1, PRRX2, LBX1, IRF4, MAZ, KLF17, SP6, MYCN, NRF1, CDX2, NFATC2, NFKB1, TBX15, HIF1A, SP2

Column: 12920_2018_357_MOESM1_ESM.xls-Supplementary_Table_6-Unnamed_2
Genes (65): ONECUT2, HMGA1, ZNF133, CDX2, TBP, MEF2C, SP3, E2F3, LEF1, KLF7, MSX2, SATB1, MAFB, ELK1, RUNX1, KLF2, IL4, TCF7L2, SP6, YY1, GABPA, SMAD2, KLF6, ESR2, SOX4, SP2, SRY, NEUROD1, ZEB1, RARB, DLX5, GATA3, HOXB2, PRRX2, FOXM1, USP7, SALL3, MYCN, ELF1, LHX2, SPIB, NOBOX, PRRX1, HOXA13, MYC, CBFB, CRX, TGFB1, MYB, NFKB1, POU3F3, ZXDA, LHX3, ONECUT1, NR2C2, SPI1, HMX1, CEBPA, GLIS3, CDX1, TP53, GUCY2D, SMAD4, GATA4, E2F1

Column: 12920_2018_357_MOESM1_ESM.xls-Supplementary_Table_7-Unnamed_2
Genes (323): KLF17, SMAD2, IRF4, NR1H4, SMAD5, CCND1, ESRRG, KLF3, POLR3A, TWIST1, SREBF1, NKX2-2, ERG, POU2F1, GLIS3, POU3F3, NEUROD1, SMAD1, RELA, NKX2-5, GATA4, ETS1, SP5, SMAD4, FOXM1, GATA5, EBF1, CDX1, TGFB1, IRF7, GCM1, EGR3, MECOM, FOXL1, KHSRP, TAL1, NR4A1, MEIS1, ZXDB, POU1F1, ATF6, TAF15, YY2, KLF11, MZF1, ISL2, GTF2IRD1, HOXC10, FOXA3, PRDM9, HINFP, ZNF740, MEF2D, OTX1, KLF12, ZNF260, HOXA7, ZXDA, MGA, SP8, KLF7, FOXP3, MEF2C, PRRX1, DDX5, TEAD2, CPEB1, BSX, AKT2, NFKB1, TBX15, HNF1A, RFX1, KLF4, KDM2A, CDX2, MAZ, JUNB, JUND, ZNF425, KLF6, NFATC1, ZBTB14, TCF12, REST, HOXD3, GATA2, HOXD9, NFATC2, SALL3, SNAI1, FOS, FLI1, TBX1, LIN28A, E2F3, FOXO4, SP2, HSF4, NFIX, THAP1, NOBOX, ETV4, ELF1, PTPN1, FOXC1, CLOCK, ZBTB7C, ZNF354C, SNAI2, FOXD3, MNX1, RUNX3, LHX4, TCF3, CREB1, NRF1, SOX15, FOXI1, MAPK14, ESR2, TP53, GMEB2, ONECUT2, KLF2, ELF2, KLF10, JAG1, KLF14, NR2E1, TLR2, TBX4, LEF1, RBPJ, STAT5A, EHF, TP73, AGO2, SIX1, ETS2, FOXG1, SOX30, FOXJ2, IRF8, NR2C2, TCF4, USP7, AKT1, HMGA1, SP1, VAX2, FOXJ3, PITX2, ZBTB44, ZNF536, SALL1, BRD2, ING4, TEAD3, LIN28B, MYC, SALL2, PAX4, DLX5, STAT4, HOXB2, IL2, TNF, CEBPD, PAX5, TBP, ZNF333, SIRT6, DBP, ZEB2, HOXA10, SPI1, ZNF407, NFATC3, GABPA, SP9, SOX18, EZH2, CREM, TCF7L2, EGR1, NFATC4, PRKCA, GFI1B, MTF1, CBFB, ESRRB, CNOT3, IL6, TBX2, SATB1, ZNF507, JUN, ESRRA, MSX2, FOXO6, STAT3, LMX1A, HOXC12, CTCFL, ZBTB7B, ATF1, TBX20, KAT2B, PITX3, KLF5, RREB1, HES1, BMP4, FOXO3, SOX12, TP63, RXRA, TTF1, EGR2, FOXB1, PTEN, RAX2, POU2F2, MYF6, BMP6, RUNX2, ZFP64, KLF8, DLX2, MEOX2, USF2, ETV5, TBX21, MEIS2, MEIS3, ZNF135, TRIM32, WT1, CEBPB, ZEB1, GATA6, HOXC11, MAFB, HOXA5, RUNX1, SOX17, UNCX, HOXA13, ZNF439, EGFR, IK, AHR, CXADR, POU4F3, SOX5, IRF1, MYB, REL, CEBPA, DLX3, HOXD12, MIXL1, ELK1, FOXA1, SOX4, CRX, SPIC, NFIB, MYOD1, CRTC2, YY1, PRRX2, SOX10, NFE2, ZNF91, LHX9, OTX2, ZBTB40, NR4A2, SPIB, ZXDC, ZSCAN29, PDX1, TLX3, HIF1A, SP3, FOXK1, ATOH1, MAFA, LHX3, KLF13, SP6, VAX1, HDAC1, NR2F1, SHOX2, BHLHE41, EOMES, MYCN, EP300, E2F1, LHX2, ZNF878, SMAD3, IKZF3, BRCA1, KLF9, RARB, FOXF1, GNRH1, FOSL1, TBX5, BCL6, SRY, GATA3, TLX1, FOXO1, MSX1, ELF5, MITF, ARNT, FOXD2

Column: 12920_2018_357_MOESM1_ESM.xls-Supplementary_Table_8-Unnamed_2
Genes (282): HOXD3, ESR2, FOXO6, ZNF536, LMX1A, SREBF2, CEBPZ, DDX5, MAX, EGR1, KLF13, ETV7, HSF4, TLX3, CRX, HOXB5, SNAI2, RUNX1, CBFB, MEOX2, HMGA1, MEF2C, E2F4, EN2, SREBF1, GATA1, RREB1, NKX2-2, LHX4, DLX2, DPRX, PITX3, ETV4, NR2C2, E2F6, POU4F3, ELF1, GATA4, ONECUT2, IK, SPI1, E2F1, LEF1, TTF1, ARNT, SPIB, PDX1, FOXO1, POU2F3, CEBPA, ESRRG, GBX2, SOX17, IL2, KLF12, MYC, CPEB1, FOXC1, TCF4, SMAD2, SOX18, SP6, KLF2, USP7, IRF7, ISL1, SP3, JUNB, GSC, FOXM1, POU3F4, MYB, POU5F1, HOXD10, HNF1A, GUCY2D, ZXDB, TNFSF12, FLI1, MAFB, ALX1, PAX4, MAZ, EHF, IL1B, CREB1, ZNF354C, TP53, ZBTB14, ALX3, PLAGL2, TAL1, TBP, BRD2, UNCX, E2F3, IRF8, SP1, TEAD3, TEAD2, ZXDC, MIXL1, NEUROD1, TBX5, NFATC1, HOXA1, DLX5, TRIM28, ETS1, SMAD3, DLX3, THAP1, STAT1, TCF12, TRIM32, STAT3, KLF5, MYCN, HOXB3, ZNF233, ZBTB16, ISL2, SNAI1, MEF2D, PTEN, FOXA1, NFIX, ZNF257, PLAG1, MZF1, BACH2, AHR, POU1F1, ZBTB24, RUNX3, ETS2, SALL3, RARB, NFATC4, FOXG1, PRDM1, HOXA10, CEBPD, NHLH2, FOSL2, HOXA7, ZBTB5, BCL6B, IRF1, NKX3-1, ATM, HDAC1, ZXDA, SRY, MAFA, NOBOX, RBPJ, SOX15, POU3F3, GABPA, TLX1, ZBTB7B, ZEB1, BMP4, POU5F1B, NR5A2, TLR2, SOX4, SMAD4, TGFB1, NFATC2, TAF15, FOSL1, ZSCAN29, ING4, ZNF333, SNAPC4, NFKB1, SALL2, ZEB2, CDX1, NFE2, KLF14, MSX2, MYF6, ZNF740, NR2F1, FOXD3, FOXO3, FOXP3, GATA3, AGO2, YY2, NFATC3, SOX10, GSX2, GTF2IRD1, ASCL2, NR1H4, GLIS3, ETV2, MEIS1, SCRT2, KLF6, TRIM63, KLF11, IL6, EGR2, NR4A1, NR4A2, HSF2, MGA, NKX2-5, ZNF786, ZNF226, RXRA, KLF7, LHX3, MEIS3, LHX2, IRF4, SP2, AKT2, PRRX2, ELK1, RARA, RELA, TAF1, TBX1, KAT2B, FOXO4, WT1, KLF4, YY1, ZFP64, CCND1, SOX2, DMBX1, PITX2, PRRX1, AKT1, SMAD1, EP300, HIF1A, POU2F2, ZIC3, FOXD2, GATA5, LIN28A, SATB1, SP4, FOXF1, TNF, BRCA1, ZBTB44, EGR3, MAPK14, USF2, SMAD5, SIX1, CDX2, MEIS2, ZNF101, ATOH1, TBX2, BCL6, GSC2, MEF2A, JUN, VAX1, HOXB2, TBX4, KLF8, REPIN1, TCF3, TWIST1, CTCF, CRTC2, MITF, HOXA13, HIC2, FOXI1
